Gene lists read by software from the paper's tables and supplementary files (Rummagene). Names were converted to human gene symbols, whatever the organism studied; row order is not kept.

Genes (6): C2, C3, C4A, C5, C6, C7
Column: main.nxml-Table_3-Media

Paper: PMC11033136
